Paper: PMC10899210 (part 3 of 25)
Source: Rummagene, which extracts columns of genes from supplementary tables. Genes are given as human symbols even where the study used another organism, and not in the table's order.

Column: 41537_2024_439_MOESM2_ESM.xlsx-Supplementary_Data_File_S5-Unnamed_2
Genes (1471): AAR2, AARS1, AATF, ABL1, ACAA2, ACACA, ACADVL, ACLY, ACP1, ACTA2, ACTB, ACTC1, ACTN1, ACTR2, ACVR2A, ACVR2B, ADAM12, ADAMTS17, ADRA1D, AFF1, AGO2, AGO4, AHR, AHSA1, AIMP2, AKAP1, AKR1C3, AKT1, AKT2, AKT3, ALAD, ALAS1, ALB, ALDH1L2, ALDH8A1, ALOX12, ALX1, ALX4, AMFR, ANKRD53, ANXA11, ANXA5, ANXA7, AP1M1, AP1M2, AP2A1, AP2M1, APBB1, APC, APLP2, APOB, APOBEC3C, APP, AR, ARAF, AREL1, ARHGAP32, ARHGEF5, ARNT, ASB12, ASB17, ASF1A, ASF1B, ASH1L, ASNS, ASPM, ATE1, ATF1, ATF3, ATF4, ATL3, ATM, ATN1, ATP1A1, ATP1B1, ATP2B2, ATP5F1C, ATP5PB, ATP6V1D, ATR, ATXN1, ATXN1L, AURKA, AZI2, BACH2, BAG2, BAG3, BAG6, BANP, BARD1, BATF, BATF2, BATF3, BCAR1, BCL10, BCL3, BCL6, BCL7B, BCOR, BCR, BDNF, BECN1, BGN, BLMH, BLNK, BMI1, BMP4, BMP6, BMPR1A, BMPR1B, BMPR2, BMX, BPGM, BPNT2, BRCA1, BTRC, BUB1, C1D, C1orf122, C22orf39, C8orf33, C9orf78, CABIN1, CACYBP, CALCA, CALR, CALU, CAMTA2, CAND1, CAPZA2, CARD8, CARM1, CASK, CASP8, CASQ2, CAV1, CAVIN1, CBFA2T2, CBL, CBLB, CBLC, CBX4, CBX6, CCBE1, CCDC172, CCDC22, CCDC8, CCDC85B, CCHCR1, CCNA1, CCNA2, CCNC, CCNDBP1, CCT3, CCT4, CCT5, CCT6A, CCT6B, CCT7, CCT8, CD34, CD4, CD63, CD7, CD74, CD81, CD82, CD93, CDA, CDC34, CDC42, CDC42BPA, CDC42BPB, CDC5L, CDCA5, CDH5, CDK1, CDK19, CDK2, CDK4, CDK8, CDKN1A, CDKN2A, CDKN2B, CDR2, CDT1, CEBPB, CEBPD, CEBPZ, CELSR1, CENPA, CEP170, CEP57, CEP63, CEP70, CEP76, CFL1, CFLAR, CFTR, CHAF1A, CHD8, CHEK1, CHEK2, CHLSN, CHMP2A, CHMP4A, CHST12, CHTF8, CHUK, CIAPIN1, CIRSR, CLDND1, CLIC4, CLN3, CLN5, CLTA, CLTB, CLTC, CLTCL1, CNBP, CNN2, CNN3, CNOT2, CNOT6L, CNTNAP3, CNTRL, COL18A1, COL1A1, COL1A2, COL2A1, COL4A2, COL4A3, COMMD4, COP1, COPS5, COPS6, COQ9, CORO2A, COX6B1, COXFA4, CPA5, CREBBP, CRIPT, CRK, CRKL, CRY2, CSF2RB, CSK, CSNK1D, CSNK2A1, CSNK2A2, CSRP1, CTBP1, CTBP2, CTDP1, CTDSPL2, CTNNB1, CTR9, CTSL, CUL1, CUL2, CUL3, CUL4B, CUL7, CYLD, DAB1, DAG1, DBN1, DBNL, DCBLD2, DCC, DCK, DCP1A, DCP2, DDIT3, DDX1, DDX17, DDX19B, DDX20, DDX24, DDX39A, DDX3X, DDX5, DDX56, DDX6, DDX60L, DENR, DEUP1, DGCR2, DGCR6L, DGCR8, DHCR24, DHX16, DHX34, DHX9, DIAPH2, DLD, DLST, DLX3, DMPK, DMWD, DNAJA2, DNAJB4, DNASE1, DNM2, DNMT3L, DOCK1, DOCK2, DOCK5, DOK1, DOK2, DPP9, DROSHA, DTD1, DTNBP1, DUS3L, DUSP19, DYRK2, E2F1, E2F4, E2F8, EAF2, EBNA1BP2, EDC3, EDC4, EEF1A1, EEF1A2, EEF1D, EEF2, EEF2K, EFNB2, EGFR, EGLN1, EGLN2, EGLN3, EGR1, EHBP1, EHD1, EHD2, EHD3, EHMT1, EHMT2, EIF2AK3, EIF3B, EIF3F, EIF4A1, EIF4A3, EIF4B, EIF4E, EIF4E2, EIF4EBP1, EIPR1, ELAVL1, ELMO2, ELN, EMD, ENO1, EP300, EPAS1, EPHA3, EPHB4, EPHB6, EPN1, EPN3, EPOR, EPRS1, EPS15, ERBB2, ERBB3, ERCC2, ERH, ERP44, ERRFI1, ESR1, ESR2, ESRRB, ETV4, ETV6, EVL, EWSR1, EXOC1, EXOC3, EXOC4, EXOC7, EZH2, F2, FAAP100, FAF1, FAM13C, FAM162A, FAM9B, FANCI, FANK1, FAS, FBLN5, FBN1, FBN2, FBXO11, FBXO22, FBXO25, FBXO28, FBXO6, FBXW11, FBXW7, FBXW8, FCGR1A, FHL2, FHL3, FKBP15, FKBP1A, FKBP6, FLII, FLNB, FLT1, FLT4, FN1, FOS, FOSB, FOSL1, FOSL2, FOXA1, FOXH1, FOXK2, FOXL2, FOXP1, FOXS1, FRAS1, FRS2, FSCN1, FSD2, FSIP1, FUBP1, FUBP3, FUS, FXYD1, FYN, GAB1, GAB2, GADD45G, GAK, GAPDH, GAREM1, GATA1, GATA4, GATC, GC, GGA1, GID8, GIT1, GIT2, GNA11, GNAI1, GNAI3, GNAQ, GOLGA2, GOLPH3, GORAB, GP1BB, GP6, GPS2, GRB10, GRB2, GRIK2, GRN, GSK3A, GSK3B, GSTP1, GTF2A1, GTF2B, GTSE1, H2AC11, H2AC18, H2BC12, H2BC21, H2BC5, H3-3A, H3-3B, H3C1, H3C14, H4C1, H4C14, H4C6, HADHA, HARS1, HCFC1, HCLS1, HDAC1, HDAC10, HDAC2, HDAC3, HDAC4, HDAC5, HDAC6, HDAC7, HDGF, HECW2, HERC2, HERC5, HIF1A, HINFP, HIP1R, HIPK1, HIPK2, HIPK3, HIRA, HIRIP3, HLA-B, HLA-C, HLA-DMA, HLA-DMB, HLA-DRA, HLA-DRB1, HLA-DRB5, HMBOX1, HMGA1, HNF1A, HNF4A, HNRNPA1, HNRNPA2B1, HNRNPAB, HNRNPC, HNRNPD, HNRNPH1, HNRNPH2, HNRNPR, HNRNPU, HNRNPUL1, HOXD4, HP, HR, HSF1, HSP90AA1, HSP90AB1, HSPA1A, HSPA1B, HSPA1L, HSPA4, HSPA5, HSPA8, HSPB1, HSPB2, HTT, HUWE1, IAPP, ICE2, ID1, ID2, ID3, IDH1, IDH3A, IDH3B, IFI16, IFNAR1, IGBP1, IGF1, IGF1R, IGF2, IGFALS, IGFBP5, IKBKB, IKBKE, IKBKG, IKZF1, IL9R, ILF3, ILK, IMMT, IMPACT, INPP5D, INPP5K, INSR, INTS14, IPO13, IQGAP1, IRAK1, IRAK4, IRF1, IRF3, IRF5, IRF7, IRS4, ISG15, ITGA4, ITGAV, ITGB1, ITGB3, ITPR3, ITSN2, JARID2, JDP2, JPH3, JUN, JUNB, KAT2B, KAT5, KCNMA1, KCNRG, KDM1A, KDM2B, KDM6A, KDR, KHDRBS1, KHSRP, KIDINS220, KIF11, KIF15, KIF21B, KIF5B, KIFC3, KIT, KLF5, KLF8, KLHL25, KLK4, KLK5, KMT2E, KPNB1, KRT15, KRT19, KRT31, KRT40, KRTAP10-3, KRTAP10-8, KRTAP4-12, L3MBTL3, LAGE3, LAMA5, LARP1, LATS1, LATS2, LCK, LDOC1, LGALS3, LGR4, LIMA1, LIMK2, LIN28A, LINGO1, LIX1L, LMNA, LMTK1, LNPEP, LNX1, LNX2, LOXL1, LRFN3, LRIG1, LRPAP1, LRRK2, LTBP1, LTBP4, LURAP1, LYN, LZTR1, LZTS2, MACF1, MAEL, MAG, MAGEA11, MAGEA6, MAGED1, MAN2A2, MAP1LC3A, MAP1LC3B, MAP2, MAP4K1, MAP4K5, MAPK1, MAPK11, MAPK12, MAPK13, MAPK14, MAPK15, MAPK3, MAPK6, MAPK8, MAPK8IP2, MAPK9, MAPKAPK2, MAPKAPK3, MAPKAPK5, MAPRE1, MAPRE2, MARF1, MAT2B, MAVS, MBIP, MBP, MCM2, MCM3, MDFI, MDM2, MED1, MED10, MED11, MED12, MED13, MED14, MED15, MED16, MED17, MED18, MED19, MED20, MED21, MED23, MED24, MED25, MED26, MED27, MED28, MED29, MED4, MED6, MED7, MED8, MED9, MEF2A, MEF2D, MEGF6, MEIS2, MEOX2, METAP2, MFAP2, MID2, MINK1, MKNK2, MLH1, MLLT6, MLST8, MMS19, MORC3, MOV10, MPG, MPV17, MPZL1, MRE11, MRPL1, MRPL11, MRPL14, MRPL15, MRPL16, MRPL19, MRPL2, MRPL21, MRPL24, MRPL28, MRPL32, MRPL37, MRPL38, MRPL39, MRPL4, MRPL40, MRPL42, MRPL43, MRPL44, MRPL46, MRPL47, MRPL50, MRPL51, MRPL52, MRPL55, MRPL58, MRPL9, MRPS2, MRPS30, MRPS7, MRPS9, MS4A1, MSL1, MTAP, MTOR, MTRES1, MTUS2, MUSK, MVD, MYBL2, MYC, MYCBP2, MYD88, MYH10, MYH11, MYH9, MYL1, MYO19, MYO1C, MYOD1, N4BP2, NANOG, NAPA, NAT10, NAXD, NCF1, NCK1, NCK2, NCKIPSD, NCOA1, NCOA3, NCOA4, NCOA5, NCOA6, NCOR1, NCOR2, NCSTN, NDE1, NDEL1, NDRG1, NECAB2, NEDD4L, NEDD8, NEDD9, NEFM, NETO2, NEU1, NF2, NFATC1, NFATC2, NFE2L1, NFE2L2, NFKB1, NFKB2, NFKBIA, NFKBIB, NFKBIE, NFU1, NGFR, NINL, NIP7, NKX2-5, NLE1, NLRP2, NLRP5, NOP2, NOP56, NOS2, NOTCH2, NPM1, NR1D1, NR1H2, NR1H3, NR1H4, NR1I2, NR1I3, NR2F1, NR2F2, NR3C1, NR4A1, NR4A2, NRDC, NRP1, NSF, NTRK1, NUCLEOLIN, NUDC, NUDT12, NUP214, NUP50, NUP62, NUPR1, NUTM1, NXF1, OCIAD1, ODF2, OFD1, OGT, OIP5, OLIG1, OMG, OPRD1, OPRM1, OSGEP, OTUB1, OTUB2, P2RY2, PA2G4, PABPC1, PACC1, PALLD, PAM, PAN2, PANK4, PAPOLG, PAPPA2, PARP1, PASK, PAX2, PAX7, PCNA, PCSK9, PCYT1B, PDCD10, PDCD6, PDE4DIP, PDGFRA, PDLIM1, PDZRN3, PEAK1, PEG10, PEG3, PELI2, PFKM, PGR, PHB2, PHC2, PI4KA, PIAS1, PIAS2, PIAS3, PIAS4, PICALM, PICK1, PIK3CA, PIK3R1, PIK3R2, PIK3R3, PIN1, PIR, PITPNA, PITX2, PKIA, PKM, PLA2G1B, PLAAT4, PLCE1, PLCG1, PLCG2, PLEK2, PLEKHA1, PLPP1, PLRG1, PLS3, PLSCR1, PLXNA1, PML, PNMA1, PNO1, PNRC1, POLA1, POLR1A, POLR1B, POLR1D, POLR2A, POLR2B, POLR2E, POLR2F, POLR2G, POMT2, POU2AF1, POU2F1, POU5F1, PPARA, PPARD, PPARG, PPFIBP2, PPM1A, PPP1CA, PPP1CB, PPP1CC, PPP1R12A, PPP1R13B, PPP1R1A, PPP1R7, PPP2CA, PPP2CB, PPP2R1A, PPP2R2A, PPP3CC, PPT1, PRAG1, PRKAA1, PRKAA2, PRKACA, PRKAR1B, PRKAR2A, PRKCA, PRKCD, PRKDC, PRKN, PRMT1, PRPF4, PRPF40B, PRR3, PSMB1, PSMD4, PSTPIP1, PTEN, PTK2, PTK2B, PTPA, PTPMT1, PTPN11, PTPN12, PTPN6, PTPRJ, PTPRK, PTTG1, PUM3, PXN, PYCARD, PYCR3, QKI, QPCT, RAB1A, RAB32, RAB5A, RAB9A, RAE1, RAI1, RAMP2, RAN, RANBP1, RANBP3L, RANBP9, RANGAP1, RANGRF, RAPGEF1, RARA, RARB, RARG, RASA1, RASSF1, RASSF7, RBBP6, RBBP8, RBCK1, RBM18, RBM33, RBM34, RBMX, RBMY1A1, RBMY1F, RBPJ, RBPMS, RBSN, RCC1, RCOR1, RDH10, REL, RELA, RELB, RERE, RHEBL1, RHOD, RIGI, RIMBP3, RIN3, RINT1, RIPK1, RIPK3, RIT2, RNF2, RNF20, RNF216, RNF31, RNF40, RNPEP, RORC, RPA1, RPA2, RPA3, RPL10, RPL10A, RPL13, RPL13A, RPL14, RPL17, RPL18, RPL18A, RPL26, RPL26L1, RPL31, RPL32, RPL6, RPL7, RPL7A, RPL9, RPRD2, RPS15A, RPS16, RPS23, RPS26, RPS27A, RPS3A, RPS4X, RPS5, RPS6KA1, RPS6KA5, RPS6KB1, RPS6KB2, RPS8, RPTOR, RTN4, RTN4IP1, RTN4R, RTRAF, RUNX1, RUNX1T1, RUVBL1, RUVBL2, RXRA, RXRG, SAE1, SAP30, SAT1, SCARB1, SCARF1, SCFD1, SCLY, SCMH1, SDC4, SDHB, SEC16A, SEC23IP, SEC24C, SEC31A, SELE, SEPHS1, SERPINE1, SET, SETD2, SF1, SFN, SGF29, SH2D2A, SH2D4A, SH3GL1, SH3RF1, SHANK3, SHB, SHBG, SHC1, SHC2, SHMT2, SHTN1, SIAH1, SIAH2, SIK2, SIN3A, SIRT2, SIRT6, SKA1, SKI, SKIL, SKP1, SLC25A1, SLC25A16, SLC2A4, SLC31A2, SLC3A2, SLC6A3, SLC7A5, SLMAP, SMAD1, SMAD2, SMAD3, SMAD4, SMAD5, SMAD7, SMARCA4, SMARCB1, SMARCD1, SMARCD2, SMARCD3, SMC6, SMCHD1, SMN1, SMURF1, SMURF2, SMYD3, SNAP29, SNCA, SNCAIP, SND1, SNRNP40, SNTA1, SNTB2, SNW1, SNX5, SOCS1, SORBS2, SORBS3, SORT1, SOS1, SOS2, SOX2, SP1, SP100, SPAG5, SPATA24, SPC25, SPEN, SPP1, SPRY2, SPTAN1, SRA1, SRC, SREBF1, SREBF2, SRF, SRP14, SRP9, SRPK1, SRPK2, SRSF4, SSC5D, SSX4, STAM2, STAMBP, STAT1, STAT3, STAT5A, STAT5B, STIM1, STK11, STK3, STK38, STOML2, STRN4, STX11, STX12, STX17, STX18, STX1A, STX3, STX4, STX5, STX6, STX7, STXBP5, SUGP2, SUGT1, SUMO1, SUZ12, SVIL, SYK, SYN1, SYNCRIP, SYNGAP1, SYP, TAB2, TACC1, TACC3, TADA2A, TAF11, TAF13, TAF1B, TAGLN2, TALDO1, TANK, TAP1, TARDBP, TBC1D23, TBK1, TBL1X, TBL1XR1, TBP, TBX2, TBX5, TCEAL1, TCERG1, TCF19, TCF4, TCL1A, TCL1B, TCTN2, TDG, TELO2, TENT4B, TENT5A, TERF1, TF, TFAP2B, TFCP2, TFDP3, TFG, TFIP11, TGFB1, TGFB1I1, TGFBR2, TGOLN2, THAP11, THAP7, THBS1, THG1L, THRA, THRB, TICAM1, TICAM2, TIMP3, TINF2, TIRAP, TJP2, TK1, TLE1, TLN2, TLR2, TLR3, TLR4, TMEM120A, TMEM131L, TMEM168, TMEM216, TMEM25, TMEM63B, TMEM97, TMSB4X, TNF, TNFAIP3, TNIK, TNIP2, TNK2, TNNT1, TNS2, TOLLIP, TP53, TP53BP2, TP53RK, TP63, TPD52L2, TPM1, TPP1, TPX2, TRAF1, TRAF2, TRAF3, TRAF4, TRAF5, TRAF6, TRAM1, TRAP1, TRAPPC9, TRIM11, TRIM23, TRIM25, TRIM26, TRIM27, TRIM28, TRIM38, TRIM5, TRIM56, TRIM62, TRIM8, TRIM9, TRIP4, TRMT2A, TRPM7, TRRAP, TSC22D4, TSG101, TSLIG3B, TSNARE1, TSR1, TTC5, TTF1, TUBA1A, TUBA1C, TUBA3C, TUBGCP4, TUT7, TXNIP, TXNRD1, TYK2, U2AF2, UAP1, UBA1, UBA2, UBAC1, UBAP1, UBAP2L, UBC, UBE2D1, UBE2D2, UBE2D3, UBE2D4, UBE2E3, UBE2I, UBE2J2, UBE2L6, UBE2N, UBE2S, UBE3A, UBE3C, UBL4A, UBL5, UBN1, UBQLN1, UBQLN4, UBXN11, UBXN4, UBXN6, UFM1, UPF1, UPF2, UROS, USHBP1, USP13, USP15, USP19, USP24, USP39, USP7, VAMP1, VAMP2, VAMP4, VAMP5, VAMP7, VAPA, VAV1, VCAM1, VCL, VCP, VDR, VEGFA, VEGFC, VEGFD, VHL, VIPR1, VKORC1, VPS35L, VPS50, VPS51, VPS52, VPS53, VTN, VWA8, WAC, WARS1, WAS, WDFY3, WDR11, WIPF1, WNT4, WWP1, WWP2, XAF1, XPO1, XRCC3, YBX1, YBX3, YES1, YIPF2, YJU2, YWHAB, YWHAE, YWHAG, YWHAQ, YY1, ZBTB1, ZBTB16, ZBTB7A, ZC3H13, ZDHHC17, ZDHHC8, ZFHX3, ZMAT3, ZMPSTE24, ZNF175, ZNF24, ZNF446, ZNF451, ZNF490, ZNF512, ZNF584, ZNF595, ZNF714, ZNF74, ZSCAN21, ZSWIM9, ZWINT, ZYX, ZZZ3

Column: 41537_2024_439_MOESM2_ESM.xlsx-Supplementary_Data_File_S6-Unnamed_1
Genes (304): A2M, ABL1, ACBD3, ACR, ACTB, ACTG1, ACTN1, ADGRG7, AGTRAP, ALB, ANKS1B, ANP32A, ANXA7, APOE, APP, ARFGAP1, ARFIP2, ATG16L1, ATG7, ATN1, ATP5PO, ATRIP, BMI1, BNIP3, BNIP3L, BRD7, BTRC, CALM1, CALU, CAMK2G, CAND1, CAPN1, CBL, CBS, CCT3, CCT5, CDC37, CDC50A, CDC5L, CDH1, CDH2, CDH23, CDKN1A, CEP128, CEP19, CLK1, CNTF, COIL, COL3A1, COPS5, CSNK2A1, CSNK2B, CTNNA1, CTNNB1, CTNND2, CTSB, CTTN, CUL4A, CUL5, CUL7, CYP2C8, DDR1, DDR2, DHX16, DLG4, DNAJC8, DRD2, DSTN, E2F2, ECPAS, ECSIT, EHMT2, EIF3F, EIF3J, EIF4A3, ELAVL1, ENGASE, EP300, ERAL1, ERBIN, FARSA, FBXL12, FERMT3, FGF7, FKBP7, FN1, FOXG1, FOXK1, FOXK2, FRMD3, FURIN, FYN, GFI1B, GIMAP5, GLUL, GNAI1, GNAQ, GNB5, GNG13, GNG2, GNG4, GNG5, GNGT1, H2BC1, HCFC1, HDLBP, HECW2, HIF1A, HLA-DPA1, HMGB1, HMGN1, HSP90AA1, HTR2A, HTRA1, IFIT3, IFIT5, IL20RB, ILK, IPO11, IQSEC1, IRF1, IRF2, IRF2BP1, IRF2BPL, IRF8, JAK2, KAT2A, KAT2B, KCND2, KCNIP2, KCNIP4, KEAP1, KHDRBS1, KRAS, KRTAP10-7, LACRT, LANCL1, LAPTM5, LCAT, LCK, LDLR, LIMS1, LNX1, LOXL4, LRP1, LRP2, LRP8, LRRC7, LYN, MAG, MAGI2, MAL, MALL, MAP1A, MAP2, MAP2K1, MAP2K2, MAPT, MAST1, MCM2, MDM2, MED4, METTL1, METTL6, MGMT, MIDEAS, MMP3, MMRN1, MOV10, MRPL28, MTOR, MVD, MX2, MYO7A, MYOC, MYRIP, NDUFA7, NDUFB10, NFKB1, NME3, NOS3, NPLOC4, NR6A1, NTRK1, NTRK3, NUCLEOLIN, NUDT21, NXF1, NXT1, OLFM2, OLFM4, OXA1L, PARVA, PARVB, PCMT1, PCOLCE, PDCD4, PDCL, PDGFA, PDGFB, PDLIM5, PDZD2, PFDN5, PKM, PLIN3, PLN, PNKD, PON2, PPP3CA, PPP5C, PPTC7, PRAM1, PRDM1, PRDX2, PRELID3B, PRKACA, PRKAR1A, PRKCB, PRKCE, PRKCG, PRNP, PSD, PSEN1, PSEN2, PSMD4, PSME1, PTTG1IP, RAD23B, RELA, RGS6, RGS7, RGS7BP, RGS9, RHEB, RILP, RNF2, RNF32, RPA1, RPL4, RPS6KA3, RSU1, RWDD2B, RYK, SCARB1, SIN3A, SIRT6, SLC1A1, SLC25A41, SNF8, SNW1, SNX15, SP1, SPARC, SPHK1, SPHKAP, SPRY2, SRP14, SRPK2, SRSF5, SSX2IP, ST13, STAT1, SUZ12, SYT11, TCP1, THBS1, TMEM147, TMEM190, TMEM218, TMEM59, TNFAIP2, TNIP1, TPD52, TRIM39, TRMT61A, TSC22D1, TSG101, TTC4, TTR, TWF2, TYRO3, UBA2, UBC, UBE4B, USH1C, USP1, USP38, VDAC1, VEZT, VLDLR, VPS25, VPS26A, VPS28, VPS29, VPS35, VPS36, VTI1B, WDR12, WHRN, XPO1, ZBTB33, ZNF558, ZP3, ZYX

Column: 41537_2024_439_MOESM2_ESM.xlsx-Supplementary_Data_File_S6-Unnamed_2
Genes (312): A2M, ABL1, ACBD3, ACTA1, ACTB, ACTG1, ACTN1, AGTRAP, ALB, ANKH, ANKS1B, ANP32A, ANXA7, AP5Z1, APOE, APP, ARFGAP1, ARFIP2, ARHGEF6, ATG16L1, ATG7, ATP5F1D, ATP5PO, ATRIP, BMI1, BNIP3, BNIP3L, BRD7, BTRC, CACNA1B, CALM1, CALU, CAMK2G, CAND1, CAPN1, CBL, CBS, CCDC136, CCT3, CCT5, CCT6B, CDC37, CDC50A, CDC5L, CDH1, CDH2, CDH23, CDKN1A, CEP128, CHMP6, CLK1, CNTF, COIL, COL3A1, COPS5, CSNK2A1, CSNK2B, CTNNA1, CTNNB1, CTNND2, CTSB, CTTN, CUL4A, CUL5, CYP2C18, CYP2C8, DDR1, DDR2, DHX16, DLG4, DNAJC8, DRD2, DSTN, E2F2, ECPAS, ECSIT, EHMT2, EIF3F, EIF3J, EIF4A3, ELAVL1, EP300, EPN2, ERAL1, ERBIN, FARSA, FBXL12, FERMT3, FN1, FOXG1, FOXK1, FOXK2, FURIN, FXYD7, FYN, GARNL3, GCDH, GFI1B, GLUL, GNA11, GNAI1, GNAQ, GNB5, GNG13, GNG2, GNG3, GNG4, GNG5, GNG7, GNGT1, GON4L, H2BC1, HCFC1, HCFC2, HDLBP, HIF1A, HMGB1, HMGN1, HSP90AA1, HTR2A, HTRA1, IFIT3, IFIT5, ILK, IPO11, IQSEC1, IRF1, IRF2, IRF2BP1, IRF2BP2, IRF2BPL, IRF8, JAK2, KAT2A, KAT2B, KCND2, KCNIP1, KCNIP2, KCNIP4, KEAP1, KHDRBS1, KRAS, KRT40, KRTAP10-7, LACRT, LANCL1, LAPTM5, LCAT, LCK, LDLRAD1, LIMS1, LNX1, LONP1, LOXL4, LRP1, LRP2, LRP8, LRRC7, LYN, MAG, MAGI2, MAP1A, MAP2, MAP2K1, MAP2K2, MAPT, MAST1, MCM2, MDM2, MED4, METTL1, MGMT, MICALL1, MID1IP1, MIDEAS, MOV10, MRPL28, MRPS16, MTOR, MTX1, MVD, MYO7A, NDUFB10, NEFM, NFKB1, NME3, NOS3, NPLOC4, NTRK1, NTRK3, NUCLEOLIN, NUDT21, NXF1, NXT1, OLFM2, OR2L13, OXA1L, PARVA, PARVB, PCDH17, PCMT1, PDCD4, PDCL, PDE12, PDE3B, PDGFA, PDGFB, PDLIM5, PFDN5, PFKFB2, PIAS2, PKM, PLEKHA6, PLIN3, PLN, PLTP, PNKD, PON2, PPP3CA, PPP3CB, PPP5C, PPTC7, PRAM1, PRDM1, PRDX2, PRELID3B, PRKACA, PRKAR1A, PRKCB, PRKCE, PRKCG, PRNP, PRR4, PSEN1, PSEN2, PSMD4, PSME1, RAD23B, RELA, RGS11, RGS6, RGS7, RGS7BP, RGS9, RHEB, RNF2, RNF32, RPA1, RPL4, RPS6KA3, RSU1, RWDD2B, RYK, SCARB1, SCGB1D1, SIN3A, SIRT6, SNF8, SNW1, SNX15, SP1, SPACA3, SPARC, SPHK1, SPHKAP, SPRY2, SRP14, SRPK2, SRSF5, SSX2IP, ST13, STAT1, SUZ12, SYT11, TCEANC2, TCP1, THBS1, TIMM29, TMEM59, TNFAIP2, TNIP1, TPD52, TRIM39, TRMT61A, TSC22D1, TSG101, TTC4, TTR, TWF2, TYRO3, TYW1, UBA2, UBAP2L, UBC, UBE4B, USP1, VDAC1, VEZT, VPS25, VPS26A, VPS28, VPS29, VPS35, VPS36, WDR12, XPO1, ZBTB33, ZG16B, ZNF558, ZNHIT2, ZP3, ZYX

Column: 41537_2024_439_MOESM2_ESM.xlsx-Supplementary_Data_File_S8-Unnamed_1
Genes (35): APBB1IP, BBS1, CBLN2, CD5, CHAT, COL5A3, CXCL14, DAB1, EXOC3, F3, GFRA1, HIVEP3, HPCAL4, HROB, HSPA5, KCNJ8, KMT2A, LHFPL3, MMEL1, NOC2L, ORAI1, ORC4, PCNX1, PLCH2, PLP1, PLPP7, PRKCA, PRRC2A, SERINC2, SLC1A2, SNX25, SPSB1, TP73, UFD1, VAMP3

Column: 41537_2024_439_MOESM2_ESM.xlsx-Supplementary_Data_File_S8-Unnamed_2
Genes (42): ACHE, ADGRL2, AGO1, ALOX12, ARMH1, BAG6, BMP8A, C16orf89, CACNA1A, CD72, CNR1, COG7, COL5A2, DEPDC1, DOCK8, ENC1, FAT1, GINS1, GPC5, H1-5, H4C13, HAS3, LNX1, MIEF1, MOBP, MYOM3, NDC1, NOS1AP, ORC2, ORC4, PCDH15, PDIA3, PLAAT1, PLD1, SCMH1, SDHA, ST6GALNAC3, TANGO6, TH, TRAPPC13, TSLIG1, WDCP

Column: 41537_2024_439_MOESM2_ESM.xlsx-Supplementary_Data_File_S8-Unnamed_3
Genes (36): ADGRA3, ADGRV1, ALOX15, ANTXR1, APCS, BAG6, BCL2, C1orf87, CCK, CEP19, CEP44, COMT, COP1, DAB1, DHCR24, DPYD, DSTYK, EDN2, FOXO6, GFAP, IL7, JAK1, LRMDA, NUDC, OR12D3, PLGRKT, PPFIA4, PRKCA, PTPN22, RAB36, SPATC1L, ST18, ST6GALNAC3, STIMATE, TNR, TSPAN12

Column: 41537_2024_439_MOESM2_ESM.xlsx-Supplementary_Data_File_S8-Unnamed_4
Genes (44): ADARB2, ADORA3, AHSA1, ALOX5, ASTN1, CACNA1A, DDC, DNAJC6, EFNA1, EME1, GFAP, GLIS2, GNG12, HDAC11, HNRNPLL, HYPK, KANSL1, KRT15, MBP, MESD, MIEF2, MINDY2, MXD1, NRGN, PDGFB, PGM1, PIAS3, PLXNA2, PRKCA, PTPRZ1, RNF220, RRS1, SAMD13, SNAP25, SRSF9, ST6GAL1, TESPA1, TGFBR3, TRAM1L1, USH2A, VWA1, ZBTB41, ZNF154, ZNF281

Column: 41537_2024_439_MOESM2_ESM.xlsx-Supplementary_Data_File_S8-Unnamed_5
Genes (40): AKIP1, ARFIP2, ATF6, CAMKMT, CD48, CEACAM21, CRH, CTNNA3, DPYD, ENO2, FKBP10, GJA4, GNAO1, HRAS, KCNK3, LAMB1, LRIG2, LSM8, MBP, NEGR1, NEK7, NRGN, PLP1, PLXDC2, RGS7, RHOC, S1PR1, SERTAD4, SNAP25, SPARCL1, SRGAP1, SRP9, SRSF9, TCEANC, TK1, TPH1, WDCP, WDR86, ZNF660, ZNF98

Column: 41537_2024_439_MOESM2_ESM.xlsx-Supplementary_Data_File_S8-Unnamed_6
Genes (52): ACADM, ADAM28, AKT3, ANGPTL2, ARHGAP4, ATP5F1B, BMAL1, CD101, CEBPD, CHRM1, CLOCK, COPG1, ENO2, GFAP, GID4, GNB1, GNG12, GSTK1, IL2RB, KCND3, KCNJ11, KCNK2, KIF5A, LRIG2, LRRTM4, LTBP1, MBP, MT3, NRGN, ORC3, PALM3, PGBDF, PLB1, PLP1, PPP1R1B, PTGS1, PTPRA, RELN, RSRP1, RTKN2, SFT2D3, SIGLEC9, SLC1A3, SLC9B2, SLF2, SNX25, SOAT1, SOCS5, SPARCL1, TSHB, UCHL1, VCAN

Column: 41537_2024_439_MOESM2_ESM.xlsx-Supplementary_Data_File_S8-Unnamed_7
Genes (46): ADGRA2, ADGRG2, ALDOC, ANKRD6, BMAL1, BRINP3, C3, CARNMT1, CDC45, CDC7, CHRM2, CNST, CORO6, DDC, EEF1A2, ERBB3, ERG28, GFAP, GNB2, GOT2, HPSE2, IGFBP1, INTS13, KANSL1L, KMT2A, LIFR, LRP1B, MBP, MPHOSPH10, MT3, MYT1L, PLP1, PPP1R1B, PPP4R3A, RIC8B, S100B, SEC16B, SEMA5A, SLC5A6, SPARCL1, TASOR2, TF, THBS2, TOGARAM2, TRIM67, UCHL1

Column: 41537_2024_439_MOESM2_ESM.xlsx-Supplementary_Data_File_S8-Unnamed_8
Genes (49): ACTR3, AHCTF1, AMACR, ATP6V1G2, BORCS8-MEF2B, C8orf33, CAPN9, CASP3, CCAR2, CHRM3, CLDN11, EEF1A2, EML4, ETNK2, FGFR3, GALNTL6, GCFC2, GFAP, GNB4, KANSL1, KCNJ11, KIF5A, LSM8, LUZP2, MT3, MTURN, NEB, NNAT, NT5E, PAQR6, PCDHB14, PDZD2, PLP1, PLPP6, PRKCA, RAB29, RBFOX2, REM1, RGS2, S100B, S1PR1, SOCS5, SPARCL1, TAGLN3, TBXAS1, TPM1, TSLIG3A, UCHL1, XPR1

Column: 41537_2024_439_MOESM2_ESM.xlsx-Supplementary_Data_File_S8-Unnamed_9
Genes (48): ACOT2, AFF3, APBB2, ATP5MC2, CHRM4, COL5A3, CP, CPT1B, DCAF17, EXOC6B, GFAP, GNAO1, GNB5, GPC4, GSE1, GSK3B, GSKIP, HSD17B1, INPP5D, KAT7, KIF5A, KISS1, MED8, MESD, MT3, MTURN, MYO1C, NAPEPLD, NLRP3, NRXN1, PRKCA, PTPN4, ROBO2, SLC16A1, SLC44A1, SPARCL1, SPP1, SRSF7, STIMATE, STK26, STMN2, TAFA1, TARBP1, TTC27, TUBB4A, VWA3B, WDR86, XYLT1

Column: 41537_2024_439_MOESM2_ESM.xlsx-Supplementary_Data_File_S8-Unnamed_10
Genes (48): AFG3L2, ARHGAP24, ARHGEF4, ATP1A2, BCL11A, CCDC183, CERS2, CHAC1, CHRM5, CHRNA5, CLIC6, EN1, EPN2, EXO1, GABARAP, GJC1, GNB1, GNG3, GPR45, HPCA, HRAS, HS6ST3, LPGAT1, MBP, MT3, NCDN, NRGN, PAQR6, PCSK1N, PDE1A, PGAM2, PTPRJ, RASAL1, RBMS3, RSPH14, SERTAD2, SLC25A13, SLC5A11, SLC5A7, SNAP25, TF, TMEM131L, TMEM268, TNFAIP6, TOX2, TUBB4A, TVP23C-CDRT4, URI1

Column: 41537_2024_439_MOESM2_ESM.xlsx-Supplementary_Data_File_S8-Unnamed_11
Genes (48): ADAMTS7, AFF3, AOAH, BAZ2B, BEX1, BIRC6, CACNA1A, CARMIL3, CBLN3, CHST11, CNTN5, COPS7B, CRYGD, CST3, DBX1, DRD1, EEF1A2, ENAH, FAM107A, GNB2, GNG4, INTS13, MBOAT1, MEIS1, MSL3B, MT3, MTURN, NDUFS2, NRGN, OTULIN, PCP4, PDE6D, PINX1, PTBP3, RFTN1, SNX25, SOD3, SOS1, SPARCL1, ST6GAL2, TANC1, TANK, TCEANC, THNSL1, TMEM144, TMEM74B, TTR, ZFP69

Column: 41537_2024_439_MOESM2_ESM.xlsx-Supplementary_Data_File_S8-Unnamed_12
Genes (45): APOA1, ATG7, BAMBI, BIN1, CACHD1, CBLN1, CERCAM, CHST10, CNTN4, COPS8, DNAJA3, DRD2, FBXL16, FSHR, FYB1, GALNT13, GNB4, GNG5, GPLD1, GULP1, HTR2A, KIF5A, LARS2, LRIF1, MOV10, NKAIN3, ORC6, PCDHB14, PCP4, PLA2R1, PLEKHB1, PLP1, RGS12, RMDN1, RND3, S100B, SLC24A5, SNAP25, SNAPIN, SOX6, SPACA9, SRSF1, WASHC4, YWHAH, ZP4

Column: 41537_2024_439_MOESM2_ESM.xlsx-Supplementary_Data_File_S8-Unnamed_13
Genes (51): ARHGAP4, ASB3, CACNA2D2, CCDC148, CEP44, CFAP126, CHGB, CHRNA7, CIMIP2B, COL5A2, CRYAB, CTH, DEPTOR, DRC12, DRD3, DSCAM, EEF1A2, EXOSC1, FAM107A, FAM174B, FBXL16, FRMD4B, GNB5, GNG12, GNG7, HPCA, HTR4, IKZF2, KCNH8, KNSTRN, MAP4K4, MASP1, MTMR14, MTURN, NAT10, NCK2, NEB, NRGN, OR5H1, PITPNC1, PLD5, PPP1R2B, RASGEF1C, RIC8B, S100B, SLC39A14, SP100, STMN2, UCHL1, VWC2L, YARS1

Column: 41537_2024_439_MOESM2_ESM.xlsx-Supplementary_Data_File_S8-Unnamed_14
Genes (49): ABCF2, ABI3BP, ACAP1, ADPRM, ALDOA, BBX, BCAN, CAMK2N1, CAND2, CHRNE, CTXN1, DRD4, FAM107A, FBXL16, FUNDC2, GCN1, GNG3, GNG8, HOXD4, HR, IL1RAPL2, MAP2K1, MFGE8, MOBP, MYO3B, P2RY12, PLEKHB1, PRRT2, RASGRP2, RBMS1, RHOV, ROBO2, RTF1, RYR3, SCN5A, SCNN1D, SLC16A10, SNAP25, SNCB, SNTG2, SPATA3, SPATA9, SPR, SULT1C4, TASOR2, TMEM163, TOP2B, UCHL1, WNT7A

Column: 41537_2024_439_MOESM2_ESM.xlsx-Supplementary_Data_File_S8-Unnamed_15
Genes (46): ALDOC, AP3S2, APOD, ATP1A2, BEX3, BMAL2, CACNA1A, CAMK2A, CAMK2N1, CCDC149, CLSTN2, COL9A1, CTXN1, CUL3, DOCK5, ERBB4, FGF2, FOSL2, FST, GABRD, GFAP, GLUL, GNG10, GNG4, HTR6, INPP1, ITPR2, MAGEA3, MAP4, MKLN1, MTERF2, MUC1, MUC13, NEK4, NELFB, OTULIN, PLA2R1, PPBP, PRPF19, PSMG2, SNCB, STIMATE, SUCLG2, TAFA1, UCHL1, ZNF804A

Column: 41537_2024_439_MOESM2_ESM.xlsx-Supplementary_Data_File_S8-Unnamed_16
Genes (47): ALDOC, APOD, ASGR1, ATF4, BARD1, BICDL1, BMPR1A, CA11, CD200, CDH23, CEBPD, CNTN4, COL5A2, CX3CL1, DPPA2, EEF1A2, ENPP2, ERBB4, FAM53C, FHIT, GEMIN7, GJA1, GNG11, GNG5, GRIP1, HPCA, HTR7, MSL3B, MTURN, NCDN, NPY2R, PDHA2, PLSCR1, PPP1R7, PSME2, RAB5IF, RRP12, SELENOW, SLC22A17, SLCO2B1, SMOC1, SPP1, SPPL2A, TMEM59L, VSNL1, XPO1, ZNF217

Column: 41537_2024_439_MOESM2_ESM.xlsx-Supplementary_Data_File_S8-Unnamed_17
Genes (50): AMFR, APLP1, ARHGAP22, ATP1A2, CA11, CACNA1A, CCAR2, CCDC181, CFAP91, CHN1, CLSTN2, CNDP1, DHX36, EPHA4, FAT4, FBXL16, FGF12, FOS, GABRD, GLIS2, GNG12, GNG13, GNG7, IFT70A, KAT7, KAT8, LRIF1, LRRC4C, NFS1, PANK1, PCDH18, PCSK1N, PLEKHB1, RBMS3, ROBO1, SDHAF2, SH3RF1, SLC19A3, SLC39A8, SLC4A4, SLC6A1, SMPD2, SNCB, SPARCL1, SRGAP2C, STMN2, SYNDIG1L, TGM2, TOGARAM1, VIRMA

Column: 41537_2024_439_MOESM2_ESM.xlsx-Supplementary_Data_File_S8-Unnamed_18
Genes (52): A4GNT, ADAM29, ADGRB1, BAMBI, BEX1, BORCS8-MEF2B, CACHD1, CAMK2N1, CCL20, CLCF1, CNOT10, CSF1R, CSNK1A1L, DCUN1D1, ERBIN, FAM161A, GNG8, GNGT1, IRX4, IST1, JAK2, KIF13A, KMT5A, LRRC3B, MAG, MMD2, MTERF3, MTLN, NCSTN, NRGN, NRP2, NYAP2, OXNAD1, PAQR6, PCDHB10, PDGFB, PFKM, PHLDA3, PHYHIP, PIP4K2A, PLEKHB1, PVALB, RPS26, SLC1A2, SNX7, SORCS2, SORCS3, SPARCL1, TF, TSPAN7, UCHL1, YWHAH

Column: 41537_2024_439_MOESM2_ESM.xlsx-Supplementary_Data_File_S8-Unnamed_19
Genes (47): ACAD8, AIF1, AKT1, ATF4, BLOC1S6, BMPR1B, CAMK2A, CARMIL1, CDH12, CEMP1, CHI3L2, CLNK, CNOT10, CNP, COL9A2, CPLX2, DIPK2A, ECHDC3, EEF1A2, FAM107A, FAM124B, GNG10, GNG12, GNGT2, IPO4, ITPR1, KCNH8, LRRC73, MALSU1, MYO1C, NR2E3, PAMR1, PAQR6, PARVA, PDE4D, PHYHIP, PLPPR1, RBM25, RORB, SCN11A, SIMC1, SNAP25, SYNDIG1L, TENM3, TSPAN7, TVP23A, USP22

Column: 41537_2024_439_MOESM2_ESM.xlsx-Supplementary_Data_File_S8-Unnamed_20
Genes (51): AGGF1, ALDOC, AMIGO3, ATF4, ATP1A2, ATP5MG, ATP8B4, BCHE, BRAF, CAB39, CAMK2B, CDYL, CMTM6, COL9A3, COX7B2, CRYAB, DPEP1, EMC8, EPHA3, FBXL16, FEZ1, GNG11, GSTK1, IDS, KIF15, KNSTRN, LSR, MBP, MEF2C, MRE11, MROH2B, MSI2, MYO1B, NDUFA10, OLFM1, OLIG1, OTUD4, PINX1, PLCXD3, PLEKHB1, QKI, RSRC1, SCG2, SELENOW, SNCB, SOWAHC, SPDL1, STXBP1, TAFA1, TLR2, TMEM59L

Column: 41537_2024_439_MOESM2_ESM.xlsx-Supplementary_Data_File_S8-Unnamed_21
Genes (51): ALDOC, AP3S1, AP5S1, APOD, ARHGEF28, ARL4C, ATP6V1G2, BEX1, CA11, CARMIL3, COL6A3, CPXM1, CWC15, DBT, DDB2, DUS2, FBXL17, FOS, GNAO1, GNG13, HAPLN2, KEL, KYNU, LGALS3, MEGF11, MOBP, NDC1, NEFM, NFKBIZ, NHSL1, OSBPL11, PRRT2, PSMD3, RAF1, RPA1, SARAF, SELENOW, SFMBT2, SIRT4, SLC17A7, SLC1A2, SLC7A3, SNCB, SPOCK3, STXBP5L, TCEANC, TENM2, TENM3, TRA2B, ZIC4, ZNF839

Column: 41537_2024_439_MOESM2_ESM.xlsx-Supplementary_Data_File_S8-Unnamed_22
Genes (50): ALDOA, ALDOC, BCAS1, BEX1, BEX3, BMAL1, BORCS8-MEF2B, CA11, CAMK2A, CARD19, CCNB2, CDH12, CDH18, CHRNE, CRABP2, DPPA2, ECE2, EFNA1, ETF1, FAM107A, FER, FNDC3B, FSTL5, GNB1, GNGT1, GPR149, HAP1, INS-IGF2, MAP2K1, MLF2, MYO1B, NPAS3, NR1I3, OTOS, PAF1, PCCB, PDP1, PLEKHH1, POLR2H, RAD54L, RTN1, S100B, SLC35F2, SNCG, SV2C, TMEM132C, UCHL1, UXS1, WNK4, YWHAH

Column: 41537_2024_439_MOESM2_ESM.xlsx-Supplementary_Data_File_S8-Unnamed_23
Genes (48): ACTBL2, ALDOC, BASP1, BCAS4, CACNA1B, CARNS1, CD14, CDC25C, CDC6, CENPU, CFAP53, CXCL14, DDX56, DNAAF1, ECHDC3, EPHB3, FAM107A, GNB2, GNGT2, GP6, GPC4, H2AC21, HBB, IQCJ, KCNIP1, LGALS9, MMP16, MOG, NCDN, NEFM, NR3C1, NSMF, P3H4, POTEF, PREX2, RFTN1, SCFD2, SEMA3F, SLC12A8, SLC17A7, SLC51A, SPOCK1, SPRY4, STXBP1, SYNDIG1, TCTN3, TMEM59L, TTBK2

Column: 41537_2024_439_MOESM2_ESM.xlsx-Supplementary_Data_File_S8-Unnamed_24
Genes (50): ABCB6, ADARB2, ADRA2C, ALDOC, APP, ARHGAP24, ARRB2, ATP1A2, AVP, BBS1, CA11, CACNA1C, CCDC50, CMC1, CTXN1, CX3CL1, DOCK4, FAM107A, FAM216A, GCN1, GDI1, GNB4, GPM6B, GRM1, MAPK8, METTL22, MFGE8, NQO2, NR3C1, NRGN, OPHN1, PELO, PPP1R1A, PUDP, RGS20, RGS7BP, RHOV, S100B, SCD, SHISAL1, SI, SNAP25, SRSF1, STN1, TENT2, TIGD6, TMEM14C, TSPAN7, ZNF354B, ZNF721

Column: 41537_2024_439_MOESM2_ESM.xlsx-Supplementary_Data_File_S8-Unnamed_25
Genes (47): ALDOA, ARMC7, ATG10, BEX1, BPY2B, CA11, CACNA1D, CD83, CMTR1, CNP, CTXN1, ECI2, ELL2, ERBB4, ERMN, GNAO1, GNB5, GRM5, HIF3A, HLA-B, KLC4, KMT2C, MAP2K6, MKNK1, MMP2, NEFL, NELFA, NT5E, PCSK1N, PDCD7, PFAS, PKD1, RPP21, SGCD, SLC22A17, SLC25A26, SLC35F1, SLC7A14, SRGAP2, SRGAP2C, STPG2, TMEM178A, TRAPPC13, TSPAN7, USP15, YWHAH, ZKSCAN7

Column: 41537_2024_439_MOESM2_ESM.xlsx-Supplementary_Data_File_S8-Unnamed_26
Genes (49): ABHD16A, ADTRP, ALDH5A1, ALDOA, ATF2, BEX1, CA11, CACNA1F, CCDC186, CCDC8, CNR1, COL11A1, CYFIP1, DOCK10, ENO2, FAM107A, GALNT16, GNB1, GNG3, GRM2, INPP4B, KAT2A, KCNN2, KRT19, MANBA, MSX2, MTHFD2, NCS1, NDRG2, NDRG4, PCSK1N, PGAM2, PLEKHB1, POLL, SLC1A2, SLC9C1, SMIM3, SPOCK1, SST, TANGO2, TBC1D1, TBX18, TRA2B, TULP1, VCPKMT, WDR19, WDR70, WRAP73, YWHAG

Column: 41537_2024_439_MOESM2_ESM.xlsx-Supplementary_Data_File_S8-Unnamed_27
Genes (50): AKT1, ALDOA, ARHGAP39, ATAD3A, ATOSA, ATP1A2, CA11, CACNA1S, CADM3, CALY, CD83, CDHR3, CEP63, DXO, EEF1AKMT2, EYS, FBXL16, FYN, GABRA6, GAP43, GNB2, GNG4, GRM3, ITGB5, LONP2, MEI4, MOG, NAV1, PCSK2, PDIA2, PGAM5, PLEKHM1, PRDM5, RAB3A, RNF207, SAP30L, SARAF, SFXN5, SLC25A12, SLC2A10, SLC9A9, SPMIP9, TENM2, TGM2, THSD7B, TKTL1, TSPAN7, TXNL4B, VSNL1, ZDHHC19

Column: 41537_2024_439_MOESM2_ESM.xlsx-Supplementary_Data_File_S8-Unnamed_28
Genes (47): ALDOA, ALDOC, ANK2, ANKRD44, ARHGAP4, ATP1B2, BORCS8-MEF2B, CACNB2, CAMK2B, CCAR2, CDC42BPB, CNTN2, CPEB4, CTTN, ENHO, ENKD1, FLRT3, GFAP, GNB4, GNG5, GRM4, GTF2H5, HLA-DOA, HLA-DRA, IL21, IL6, KCNJ6, LYPD6, MT3, MVB12A, NCDN, NCS1, NPNT, PCSK1N, PLEKHG4B, PLP1, PPEF2, PPL, PRELID2, RBBP7, RPL21, RXRB, S100B, SLC1A2, SMIM3, TADA2B, TMEM74B

Column: 41537_2024_439_MOESM2_ESM.xlsx-Supplementary_Data_File_S8-Unnamed_29
Genes (46): ACSS1, APLP1, APOD, C10orf90, CALB2, CASQ1, CEP44, CHST3, CLN5, CNTN5, COL23A1, E2F8, EEF1A2, ENO2, GALNTL6, GDI1, GNAO1, GNB5, GNG7, GRM6, GUCA1A, HLA-B, KCNMA1, KIF14, KIF5A, KNSTRN, LRRK1, MAML2, NLN, PAQR6, PDGFC, PHYHIP, PRDM5, RNF150, RPL9, SELENOW, SLC6A1, SMU1, SRSF5, ST6GALNAC3, STMN2, TMEM178A, TNS3, TUBA1B, TYSND1, ZNF281

Column: 41537_2024_439_MOESM2_ESM.xlsx-Supplementary_Data_File_S8-Unnamed_30
Genes (49): ADGRF5, ALDOA, ARHGEF28, ATP6V1C1, BEX3, BIN1, BMPR1B, BORA, CA11, DDOST, EEF1AKMT2, FAM107A, GAP43, GNB1, GNG3, GNG8, GRM7, HAUS7, HEG1, HS3ST4, HTRA1, IGFBP3, INPP4B, IYD, KIF5A, KRT79, MALSU1, MAPK8IP2, MIGA1, MUC12, OLFM1, PDE8A, PIP5K1B, PLXNA4, PMP2, QRFPR, RGS12, RSRP1, S100B, SCD5, SLC17A7, SLC6A11, SNAP29, SRSF11, TENM3, THNSL1, TMEM59L, TRIO, UBE2NL

Column: 41537_2024_439_MOESM2_ESM.xlsx-Supplementary_Data_File_S8-Unnamed_31
Genes (47): BAD, BCAP29, BEX1, C8orf34, CERT1, CFAP73, DNAJB2, DST, ENPP6, FAM50B, FEZ1, FUT9, GALNTL6, GDI1, GNB2, GNG10, GNG4, GPM6A, GRM8, KIF5A, MAP2K6, MCTP1, MEF2A, MT3, MYO1B, MYO1D, NCS1, NDRG4, NEFL, OR51F2, OXR1, PARVA, PCSK1N, PKP2, PRRC2B, PSD3, RNF20, RSPH3, SELENOW, SHTN1, SLC17A7, SLC6A12, SNAP25, SYNDIG1L, TMEM132C, TNIK, ZNF713

Column: 41537_2024_439_MOESM2_ESM.xlsx-Supplementary_Data_File_S8-Unnamed_32
Genes (48): ADAMTS19, ADGRG7, AHCYL2, APOC2, APOD, BBLN, BEX1, BEX3, BZW2, CAMK2A, CAMK2N1, CHLSN, CSMD1, CYP4V2, DMD, DNM1, FAM107A, FBXW4, GDI1, GNB4, GNG11, GNG5, HBB, INTS10, KCNQ5, KDM4C, LMO4, LSR, MASP1, MESP1, MOV10, MTURN, MYO10, NAV3, NEFM, PKNOX2, PPP1R14C, PPP1R1A, SLC17A7, SLC6A13, SPATA6, SPINT2, SRSF6, TENM3, THAP10, TNFRSF6B, TRPC6, YTHDF2
